Source: Rummagene, which extracts columns of genes from supplementary tables. Genes are given as human symbols even where the study used another organism, and not in the table's order.

Genes (9): ING1 SPRED2 BRSK2 EFEMP1 NADK ADGRG1 SLIT2 SEMA4D PROS1
Column: 10571_2025_1607_MOESM5_ESM.xlsx-Sheet1-Supplementary_Table_4_Results_of_gene_co-localization_analysis

Genes (1615): ADAMTS5 LINGO1 PLXNB2 TBCE TNFRSF21 PPIH ERAP2 TSTD1 TYRO3 DPY30 FKBP7 B3GNT8 AKR7A3 CCL27 CTSH ELANE RBP1 DAPK2 UBE2N FLRT3 TMEM106B FGL1 ASGR1 FSTL1 BST1 ERAP1 ZFAND1 RECQL HNRNPAB CAMP EDIL3 CA13 NRCAM NDST1 CCDC50 MFNG LCN2 VIM FUT8 USP8 CSGALNACT2 CST6 PLTP ESAM UPP1 ECI2 PGLYRP2 HYAL1 DCLK1 FCN2 SPARC NUDT5 SDF2L1 LSAMP ADIPOQ AMY1A NT5C2 B4GALT6 PRKCB CACYBP RAB31 SEMA6B VEGFC CHST12 S100A12 NDE1 MYOM2 CPXM1 DNAJB11 CD33 DNAJB6 APOA5 IBSP PELO ITPKA COL3A1 PSG3 FOXO3 SFRP1 AIF1L IGSF3 CCL23 ARL4D FAM3D TCN2 LGR4 APOBEC3G CLINT1 SWAP70 ST13 VWC2 DSCAM APOB ACAA1 LGALS2 PCSK7 CCL16 SECTM1 APMAP CD7 NT5E PDHX FABP2 RPE NTN4 TPM4 CD72 UST MARK3 SNX1 RELT HSP90B1 IGFBP4 SARS2 NTN1 LEPR FBP2 TGM3 TLR3 FOLR2 PHPT1 BID SEMA5A ADK FLII EBI3 RBM17 ITGA2 SELPLG SERPINA1 APOA1 PDCD6IP KPNA2 DTYMK GPC6 PRSS22 SIGLEC5 RNASE6 PI3 SEMA4A CRELD1 FCRL1 ANG ALB CCT5 OLFM2 AMBP CCL3 DUT CCL22 TAC1 CFD TFPI ASIP CHI3L2 MAPK9 CSRP1 PTPN9 JUND SHANK3 CDH5 HSD17B14 EPHB1 SERPINB1 GXYLT1 MRC1 KIAA1549L BPNT1 VOPP1 PILRA MGAT4C ADH5 ARHGEF25 PSMD9 TIGIT CD300A SAA1 KLK14 GDF15 KLK7 SLITRK6 ENDOU S100A16 IFNLR1 CA12 ENPEP DLK2 MAPK13 ROBO2 LRP4 OVCA2 STIM1 PZP PRKCA PLXNA1 CNTN5 FJX1 PAK4 DEFA5 HIBCH MANBA SMOC2 APOL1 CRP DCXR EPHA5 SYK MCEMP1 GAPDH MAN1C1 EGLN1 B4GALT7 LCP1 CRADD FIS1 EPHA10 OLFML3 CPA4 IGLL1 SRI TFF1 POLI GLIPR2 CETN3 LIPN CFHR5 AP1G2 SPP1 AP2A2 MTHFD1 OMD CDNF PLEKHA7 SEMA4C TFRC F2 MMP2 IGFBP5 SELL DNAJB9 ERLEC1 ATF6 C1QTNF5 FSTL4 OGN ENO3 SNAP29 MGAT4B CBR3 MSR1 PLA2G2A COLEC12 AMIGO2 ALDH3A1 AOC2 APRT PROC LYVE1 ENG CXCL5 FTL MAN1A2 OBP2B DNAJC10 TNFAIP6 TXNDC15 DEFB1 LRIG3 MAP2K1 G3BP1 CILP2 SERPINA12 PGLS EVL C1R SPINT2 NAGK MAP1LC3A APOC3 PKP2 STC1 HSPG2 FCRL6 GAS1 IL2RB EIF1AD CDHR5 GLRX DSG2 RTP4 AMY2A DHX58 PCYOX1 PDE4A SDF2 ART3 IGDCC4 CHMP2B ACAN SAA2 KLK8 STARD5 PSG7 POMGNT2 SERPINE2 GCA FCRL4 HTATIP2 GGPS1 SERPINA5 EGFR NFASC VASN PRSS27 CD200 GAS6 IDI1 LBP CLMP DDT IL33R TLR2 NPNT LGALS3BP FBP1 CD244 CCNH CCS TWSG1 ACADSB CTSE RAD23B XRCC4 PCBD1 CHGA AGT SAR1A C9 HSPB1 AFM CLPS SULT1A3 AKR7A2 PPT1 PPID TIMP4 MMP13 PLD3 COL6A3 LRRC15 COLGALT1 CLEC1B RGMB CELA2A SERPINA11 HSPA13 GLRX3 GMFG GPC1 FOLH1 ARSB NQO1 LTBP4 C1S CPN2 MPG IRF2 CCDC80 EPHB6 GFER TMEM106A EGF POLM BDH2 APCS METAP1 LY9 RNASE4 TREML2 TREM2 POMC RSPO3 APOF IL18RAP NMB HK2 ALDH1A1 B3GAT3 MBL2 GMPR ENPP5 MYBPC1 TLR1 PDCD1LG2 ESM1 CA3 RCN1 CCL17 MCL1 CFHR2 GPX7 ATRN TSSC4 LTF ZYX PXDN IGLON5 WFDC1 DSC2 SIGLEC1 REG1A FAM171B YWHAB LIFR HINT1 PRSS1 PPP2R5A ITIH1 KYNU TF PTPRJ CNTNAP2 ANTXR2 PTPRU VPS26A ADH1B RPIA SNUPN SEMA3C PCOLCE2 ADH6 LRRC4C STAT3 KPNA6 CFHR1 PDLIM4 IL17B USP15 AASDHPPT C1orf198 AGFG1 CPLX1 FAM171A1 IGFLR1 LAMC2 DTD2 ALKBH3 TNFRSF17 FCGR3A CSK LIMA1 MGAT2 BTD VWA1 NPPA HBZ LRPAP1 ITIH5 TFPI2 LCN1 SORD APLP2 EPHB4 THBS2 MGP CD68 GZMM NCF1 SERPINB13 PDGFD TIE1 CHGB LCT GMDS TRIL CNDP1 AZGP1 ADAM23 CMBL CTSS KLC1 BCAN RPN1 MFGE8 MUSK SMOC1 FH MGAT1 TCEA2 CTSZ PRSS2 MCEE IL1R1 ACP1 RHOC NFKB1 SRGN IDO1 WFIKKN2 DNAJC27 OPCML RFK CPOX TMEM132B ABO LGALS9 PSMB4 PCDH10 CST5 ACVRL1 FLRT2 LEAP2 LRRTM4 NCAN ANGPT1 MAPK8 HDHD3 KREMEN1 ROR2 SPON1 KCNAB2 CD36 BPI ALAD EPHA4 C5 IDI2 GSTA1 LYPD3 FETUB LY75 C6 SLITRK3 GALNT16 AKR1C3 TNFAIP8 B4GALT2 RNASE3 DLL1 KLK13 NDRG3 HHIP LILRA2 GFRAL SIGLEC7 CP ASPH IL17RD NUDT12 PTHLH C1RL PARVA TLL1 PROS1 TNFSF15 CLIC5 SMAD1 PLAT SDSL FCN3 CRTAM SELP KLRB1 IL27RA KLK12 CRISPLD2 FER SYT11 PIK3CG TNFSF12 COL2A1 RCAN1 HRG PDIA5 SEMA3E TIMP2 NELL1 MINPP1 PRTN3 ACOT13 MMP19 ST3GAL1 PLAU PSG9 FGFBP1 MATN3 BDNF PSAT1 KLK11 CCDC126 C4BPA SPINK2 GLIPR1 REG3G ULK3 TNFAIP3 GNPNAT1 PATE4 C1QTNF3 METTL24 TAPBPL PCSK1 NAPG SPOCK2 HABP4 REN C1QTNF9 F5 PRCP RRAS2 AHSG TNR SELE FLT4 NLGN1 MET FGFR1 PECR MYZAP TMEM9 CHKB RMDN1 PIP ALDH6A1 LMAN2L NCAM1 IFNAR1 SEMA6A COL6A1 PLXNC1 NSFL1C CST2 PRPSAP2 NMRAL1 MSMP IL22 CXCL16 HGF RTN4IP1 CRYBB1 CNP APOL3 APOH GPCPD1 GP5 ASRGL1 RNASE2 NTNG1 ADH1C HP PKDCC PCSK2 LRRC4B PLAUR GALNT13 CPZ XXYLT1 CROT PYY MMP9 TSG101 UNC5B SPATA20 IGF2R CRH CXCL11 MPO MDH1 TXNL4B GPC5 SERPINC1 FAP CRAT NID2 LILRB2 ANKRD27 CAT AKR1C4 RRM2B CD59 S100A14 SMPDL3A FKBP1B CD8A GDI2 GZMB INHBC ALDH2 RPS6KA1 INHBA SFRP4 A1BG HEXIM1 LHB AGER SDCBP2 AMY2B POFUT3 PIANP PGM2 RALB COL1A1 ARHGAP25 QPCTL MASP1 UBXN2B CLEC3B FAHD1 PLXNA4 WBP2 LRRC32 CCL21 ITLN1 FCRL3 GREM2 RET OLFM1 LUM PPIE LGALS3 FGR PFKM FGF23 TNFRSF1A POFUT1 MANEA IVD SCARA5 MMP8 PREP CCL11 ADAM22 ANGPTL4 GC CST3 MAPRE1 SH3BP2 SHMT1 PRPSAP1 ETFA UNC5D WFIKKN1 RARRES2 FAIM COLEC11 TGM4 PLA2G12B ITIH2 DCTD ANXA7 SERPINA4 TNFSF14 CHST15 ALCAM CCL5 CTSV AOC1 HEXIM2 BTN3A3 ADAMTSL2 RNPEP CBR1 THG1L VTA1 OAF SUMO3 IGFBP7 CA11 ATXN3 FBLN5 UBE2C DTD1 NPPB IL16 MX1 SPINK4 NTM COL15A1 SEMA3G TIMP3 CALB2 AGRP GCKR PDLIM1 APOA4 ADH1A SF3B4 HPCAL1 GBP1 KLK3 FSTL3 EDAR PPA1 PTGR1 SMPD1 ABLIM3 LRP11 DOK2 CTRB1 NPTXR UBLCP1 RBP5 CD48 B3GALT6 KLK10 COL9A1 PLXND1 SERPINB8 CSF2RB UGT1A1 CNTN1 GATM CCL18 GZMA ST3GAL6 CINP CHST4 BPIFB1 PDXK TEC ECM1 RFESD NAAA RGMA DMKN IL36R GRAMD1C TAGLN2 TMEM132C HADH BOLA3 PRSS57 CD209 MANSC1 FUT3 ISG15 BMP7 CHST9 CPM PPIC ADAMTSL1 PF4 HEXB FOLR3 KRT1 TFF3 FGFBP3 CHST11 CFH HS6ST1 TG SCGB3A1 DPEP1 CRYZ IGF1R SEMA4D CTSD F13B MAX NUDT9 CLEC4C NANS LILRB1 ACAT2 IL12RB1 THBS4 WWOX NOG HAGH IL5RA PARP1 VWF C3 IGFBP6 NEK7 GHR JAG1 LILRB3 PNLIPRP1 PIP4K2A PTGFRN MLN MRC2 S100A2 CPB2 FBLN1 LILRA5 COMP SERPINE1 CXCL10 COL18A1 CRHBP BCL10 SCUBE1 PTPRS CADM1 PSME1 ST8SIA6 ESD CD86 PAWR ADAMTS13 FTCD REG3A THSD1 ANTXR1 IFIT3 PLCG1 ACY1 S100A4 DNAJB14 ERBB3 CST4 TNFRSF11B TMEM190 IDH1 CA1 MAP3K3 S100A9 DDX19A SIAE ANGPTL1 IGFBP1 TMEM132A FGL2 GLCE SIRPG RAB1A FAM20A DLL4 KLKB1 OXT GNPTG FCGR2B IL15RA GSN CPNE1 ALDH3B1 FKBP2 NLGN2 KIRREL2 POSTN IL1RAP DLK1 RARRES1 SFTPB SLAMF6 IGFALS CDH17 MTHFSD ATP1B2 CLSTN1 NRBP1 UAP1 SERPINA9 KLB MMP12 RRM1 IL12B GGH RTN4R RETN LRRTM2 ARG1 IL1RN DOC2B FGG THBS1 NOTCH1 COMT TNC GSTO1 KDR APOC1 DBI ATF6B MPPED2 MMAB LGR5 GOLM1 ICAM1 PSMB1 CA10 TPST1 GLB1 MMP1 ANXA2 H6PD NMT1 NPTX1 PGP CHL1 CNTN4 PGM1 RNASE1 SIGLEC14 CTSF PNP GSR CD46 DNAJB4 HBQ1 MTRF1L CNTFR CEL GZMK PSAPL1 ACP5 NPL IRAK4 TGM2 KL PKLR ENTPD6 SERPINH1 GPD1 GABARAPL2 DKK3 ABHD10 SUB1 CHIT1 SH3BGRL3 TAGLN PLEKHA1 ARRB1 CLSTN2 FKBP4 CAMK2D HTRA1 NT5C3A PMVK IHH COL11A2 ARPC1B LGMN FRZB GRAP2 FMOD GSTP1 CD177 PSG4 DBNL SULT2A1 SERPINA3 NUDCD3 CYB5R2 NAGLU TTL HPGDS MDK LDHB INPP5B LRP10 WFDC2 NRXN3 NUCB1 IFNL3 IL6R PNKP CTSB SHBG AKR1A1 STX8 CPQ LEFTY2 NPW PYGL PMEL POGLUT1 CHI3L1 COL10A1 IL6ST F7 CREG1 GRN TCL1A HTN3 EFEMP1 SAT2 VEGFA GNRH2 ST6GALNAC6 PCBD2 GPT PRSS3 MST1 DUSP28 SIRPB1 PPIL1 DAPP1 QDPR SERPINB5 MDGA1 TMEFF1 SPINT3 NMT2 UGT1A6 PGLYRP1 HDGF CCL25 SGK3 PLCG2 CD5L SCO2 NRP1 UCMA PLA2G7 DTX3L PDCD5 STAMBP UNC5C ACADVL MPST PLA2R1 NPTX2 CX3CL1 ASPN BMP1 PSG5 LILRA4 C7 TNFSF8 CFI CFHR4 DEF6 IGFBP2 HOMER2 EFNA3 NUDT2 ENPP6 NEGR1 INSL5 TREML1 TFF2 PROK2 ITIH3 PRG3 CRIPTO FAM151A CHRDL2 KIR2DL3 FLT1 SH3BGRL2 GSTM1 PGD S100A7 CCL28 FAM20B CYB5A RGS18 ENTPD5 CES1 C8G SERPINB4 MCF2L GSTT2B PTK7 FCER2 PDGFRB KIR2DL4 PNLIP S100A6 REXO2 FAS CD300C ROBO1 SIGLEC9 MUC16 PPP1R14A NIT2 GFRA1 MMP16 POR NCAM2 HDHD2 IL18R1 GALP ENGASE SCGN C1QC NTRK3 DPEP2 MAPK12 FGF2 PPCS DNAJB1 PMM2 CCL7 LPO INHBB LRP8 CXCL12 CXCL6 WIF1 PDGFRL CST7 TPSB2 SVEP1 LAYN SEPSECS SPOCK3 TPST2 CNPY3 MSMB GUSB ITPA PTGES2 MTHFD2 MATN4 RAP1GDS1 SLIT2 MAPRE2 BTNL9 OLR1 PRSS8 SERPINA10 COCH SRA1 SBDS CRYGD MYOC HAPLN1 SLAMF7 BMPER PLOD2 DEFB104A CRNN SPHK1 TAPBP IL17RA DECR2 REG4 ISLR2 P4HB PPA2 DDX19B ECH1 PIGR FSTL5 NOTUM UGDH RAB6B DECR1 ICAM4 ANXA1 FCRLB LZIC LDHC LDLRAP1 DYNLL2 TIMD4 FCGR3B ANXA4 CR2 ELMO1 CACNA2D3 SEMA7A CA6 SIGLEC6 HMOX1 BOC HMBS MXRA7 MDGA2 CASS4 KRT5 ART4 SLITRK1 IRF3 GKN2 VAV1 EPHB2 MIA SNPH A4GNT LGALS4 TPSAB1 MATN2 TXNDC12 BTC CHAD GPNMB GNLY SPARCL1 SPINK6 NRP2 STAMBPL1 AGRN IL20RA CD274 ALOX15B VAT1 EFNB2 ADAM9 ACYP2 NADK SPINK5 NCR1 NAGPA IL22RA2 PPP1R1A SCUBE3 SIRPA CCM2 LILRB5 ARFIP1 NHEJ1 FN1 HSF1 FHIT IL2RA MAPKAPK2 IL10RB TPP1 DNAJA4 GLRX2 DPP7 ALDOB NETO1 SLMAP ENPP7 SCARF1 LOXL3 THYN1 SMAP1 BTNL8 REG1B GM2A VWA2 CBLN4 SPON2 F10 CSF1R TXNDC5 ARB2A INSR NPDC1 TIRAP CTRB2 PDCD6 A4GALT ADGRF5 IL11RA CFHR3 NNMT CFL2 GUCA2B PAM DPT SORCS1 PEX14 BLVRB NUDT1 NQO2 RAB21 CDKN2D FAM3B MAP2K3 GP1BA DARS2 AKR1D1 FCN1 PENK CR1 PCOLCE CST1 EVA1C CAPG PLOD3 HGFAC GFRA2 ENTPD1 APP MANSC4 TNFRSF19 CLN5 MVD CDON PDE5A MTHFS PTN NBL1 C1QL1 ANXA5 RSPO4 CMPK1 VTN ACAP2 VIT TESC SPINK1 DNER CCDC134 WFDC5 ALDOC HS3ST3B1 IGSF8 NOTCH3 SH3GLB2 ADH7 FCGR2A SNX8 LILRA6 MMP7 ADGRE2 GSTM3 CXCL9 THBS3 TGFBI ACP6 LDHA IL1R2 ITIH4 PEBP1 TNFRSF1B ADM2 SOD3 PARK7 IFNGR1 PAICS LAG3 CYB5D2 TP53I3 DCTPP1 ANGPTL3 CCL15 PCNP CD109 CD58 LYZ EPHA1 NEO1 NT5C DNAJB12 KRT20 GAA ANXA11 CRTAC1 FGFR3 BCAM HEBP1 TCN1 RSPO1 MAGI2 SLITRK5 CALCB NME4 CD4 SCG3 PLEK CRABP2 GREM1 IGFBP3 PMM1 LANCL1 PRDX1 UROS EGFLAM EMILIN3 NID1 GLO1 LRIG1 MYO6 NAP1L4 UBASH3B UROD MFAP4 ECHS1 SERPINF1 BPIFA2 CD248 EIF2B1 GLTPD2 TNXB LAP3 FUT5 PEAR1 QSOX2 CNRIP1 CXCL1 TRIO CDKN1B TALDO1 XPNPEP1 HAVCR2 GNMT EPHA2 IDUA RBP7 BRSK2 PDGFA HAVCR1 SEZ6L NT5DC3 LECT2 TRIM3 ENPP2 CCL14 PDGFRA GSTZ1 NME2 CLEC12A NTF3 ZG16B CKMT2 PRDX6 FAH SIGLEC12 BIN1 KIT SHH DKK1 PDK1 ACAT1 GMPR2 CHRD CBLN1 CYTL1 FABP1 NT5M COLEC10 F11 ROR1 RNASET2 GSTM4 PTEN ISOC1 GUK1 CTSO CD160 TNFSF13B TBCB ACADM RIPK2 CEACAM8 SAA4 GP6 PRKCSH LYPLAL1 MAN2B2 AKR1B1 BCHE DNAJC17 CBL COL6A2 BPHL B4GALT1 LRP12 KNG1 TPI1 SFTPD EPB41 STAT6 CAPN2 ARF4 CREB3L4 CDCP1 EHBP1 PGLYRP3 TRDMT1 HGD SCARF2 ASAH2 ANGPT2 VNN2 SPINT1 PLG FAM177A1 PTPN7 GRHPR IFI16 PSAP PNLIPRP2 ACE DNAJC30 CD200R1 CLEC11A OSMR ICAM5 APOE CPB1 CA8 STX7 CD55 SERPINF2 CCL8 TEK ENO2 CNTN2 HBEGF CRISP2 GCLM TGFBR3 CXCL8 PF4V1 ASL TREM1 NTRK2 CRLF1 CCL19 PTGDS SPINK7 B3GNT2 QPCT PSME2 MMP10 ARL3 TMEM132D SNCA PCSK9 PCDH9 SERPING1 RBP4 ADI1 CD14
Column: 10571_2025_1607_MOESM6_ESM.xlsx-最终用于MR分析的工具变量数据_1-Supplementary_Table_5_Information_of_IVs_for_significant_exposure_of_Iceland_data; 10571_2025_1607_MOESM7_ESM.xlsx-带fdr矫正-Supplementary_Table_6_Results_of_the_MR_analysis_of_the_Iceland_data

Paper: PMC12532790 (part 2 of 2)
